Paper: PMC11368726
Gene lists read by software from the paper's tables and supplementary files (Rummagene). Names were converted to human gene symbols, whatever the organism studied; row order is not kept.

Column: fimmu-15-1439485.nxml-Table_1-M6A_regulator
Genes (13): LRPPRC, RALYL, ZC3H13, METTL3, ALKBH5, VIRMA, YTHDF1, IGF2BP1, YTHDF3, FTO, YTHDF2, METTL14, WTAP

Column: fimmu-15-1439485.nxml-Table_2-Regulator
Genes (5): ALYREF, METTL1, NOP2, ALKBH3, WDR4

Column: fimmu-15-1439485.nxml-Table_2-Target
Genes (5): GRB2, ERCC2, CCNB1, EGFR, TRIM28

Column: fimmu-15-1439485.nxml-Table_3-Biomarker
Genes (17): YTHDF1, METTL1, ALKBH5, METTL14, WDR4, FTO, YTHDF3, RALYL, WTAP, NSUN2, YTHDF2, ZC3H13, METTL3, LRPPRC, ALYREF, IGF2BP1, VIRMA
